Source: Rummagene, which extracts columns of genes from supplementary tables. Genes are given as human symbols even where the study used another organism, and not in the table's order.

Genes (15): RAB5A RAB3A RAB3D RAB29 LRRK2 RAB10 RAB12 RAB5C RAB8A RAB8B RAB3B RAB35 RAB3C RAB5B RAB43
Column: elife-87255.nxml--Targets
Caption: RAB3ARAB3BRAB3CRAB3DRAB5ARAB5BRAB5CRAB8ARAB8BRAB10RAB12RAB29RAB35RAB43LRRK2GAPDH

Genes (16): RAB8B RAB43 RAB12 RAB10 GAPDH RAB29 LRRK2 RAB3C RAB3A RAB35 RAB5A RAB5B RAB8A RAB5C RAB3D RAB3B
Column: elife-87255.nxml--Gene_name
Caption: RAB3ARAB3BRAB3CRAB3DRAB5ARAB5BRAB5CRAB8ARAB8BRAB10RAB12RAB29RAB35RAB43LRRK2GAPDH

Paper: PMC10708889
